Source: Rummagene, which extracts columns of genes from supplementary tables. Genes are given as human symbols even where the study used another organism, and not in the table's order.

Genes (2215): SLIRP PLEKHG2 PSMD12 RPL10 COL23A1 SEPTIN10 GTF2I SUPT4H1 FAHD2A APMAP ARPC5L RNF123 UBQLN3 AMER2 EIF4B LYN TTN STUB1 ARHGAP23 NQO2 RPLP2 ADRM1 PAK2 SSR3 ACAA1 SMARCB1 LDHB PIGS NIT2 PRPSAP2 ANKRD31 SRSF2 CEP135 YARS1 SCRN1 RIDA ATP6V1B2 IDH3B COPZ1 WDR77 PGLS RPS7 PPM1G LRRC8D ANAPC13 LRP6 FKBP1A PDCD5 KIF2C HUWE1 MRPS22 U2AF1 SARS2 FARSB SDHB TRIOBP DDX27 LUC7L2 SRSF7 USP11 DDX54 EIF5 ARL2 AFDN MACROH2A1 RPS28 PSMD13 KNSTRN RTCA FMR1 ANP32B GTF2A1 LTA4H PSMD1 GRB2 BID ABI2 COLEC12 NDC1 SRP72 WDR3 ADSL SMARCA5 PSMC3 EXOC3 DMAP1 SFPQ SLC2A6 HDGF METAP1 PPP1R9A TRIP6 IWS1 BAIAP2 TJP2 FLNA WAPL DPP9 TNS1 PSMD14 HMGN1 COX5A TAGLN2 EXOSC1 C10orf71 CAND1 NUP43 P4HB ZNF219 IGF2BP2 BLTP1 MAN2B1 HSBP1 CLINT1 SALL2 EPS15L1 OTUD7A LBR OAT HSD17B12 CETN3 MRPL12 CENPF SNRPD2 STX18 COPS3 ZNF638 CAMK2D CCT5 YARS2 RPL36 MTCH2 SH3KBP1 TUBB6 CYB5A FSCN1 CLTC MRFAP1 USP7 APEX1 KIF22 SHMT2 DOHH SMU1 DNPH1 RPS2 SERF2 ARF4 GANAB LIG1 PCNP TAF15 PPP1R8 S100A13 LAS1L CLNS1A ZNF593 SYF2 SDHA COL22A1 GOLGA3 NOC2L AOAH TRAFD1 NAP1L4 KLHL21 POLR2C NAT10 CGGBP1 TSNAX MTPN RPL30 SACK1H RPS14 SRP9 SNU13 LAMP1 SART1 TG CCT8 ELAVL1 HSPE1 MVD SOX2 UBE2D2 PELO DPYSL3 G3BP1 BCLAF1 DLG3 TOP1 PABPC1 CLU ACO2 COXFA4 YWHAZ GLS EPPK1 TRIM28 ANKRD24 PFDN2 PAICS KMT2A COASY COA7 U2AF2 NFATC2IP CHERP ATP5PF CEP290 SNW1 PCK2 MAP1B APC2 NME1 FTSJ3 HMBS RRM1 ELAC2 ALDOC PLXDC2 SOD2 SLC43A3 RBM14 TBCD CCDC88B IDH3A UFD1 SNRPF SCRT1 EIF4A1 DNAH5 LSM14B EIF2S1 ATP13A1 TPM3 TNPO3 FTH1 CSPG4 PPIB UBE2O ASF1A HINT2 DYNC1LI2 CPSF1 ILK UBL7 NCAPD2 TXNDC9 GIPC1 MYEF2 CKB EEF1B2 HPF1 MCM2 PCBP1 HSPA4 BLVRB DDX17 RPN1 AK2 C1orf198 SCOC MRPL39 CBS CPSF2 SNRPG RPL28 TSSC4 RWDD4 ACBD3 PDCD4 SYNE1 H1-10 GPATCH4 CROCC KHSRP THOP1 KIF5C VCP FGFR3 UQCRC2 PUM1 P4HA1 PRKDC TUBB4B NSDHL ZNF207 KRT19 PTBP2 KRT9 HSPG2 WDR5 KPNB1 ILF2 CTSD PPP4R2 RCN1 SPTBN5 LRPAP1 CBX1 PGRMC2 NDUFB4 NDUFS1 QSOX2 FLOT1 MAD1L1 NUP50 MBNL1 MAT2A ENAH PDZD11 PGK1 PSMA1 RNF25 LIMA1 SPC24 STAT3 ISY1 SF3A1 CCDC88A TM9SF1 N4BP3 ENY2 PHIP CHMP4B PPP4C VASP CCDC6 BCL7C GTF2E1 THOC7 EHD2 RAB5C CS PPP1R12A CPT2 BCR PRPF40B DCTN1 GLOD4 RSL1D1 AP1M1 ATP6V1C1 KLC1 ATP6V1E1 PSMB1 PRPF40A WNK1 TKT TOMM40 KRT10 POLR1D TWF2 YWHAH SCPEP1 CD44 HMOX2 CDC27 ATXN2 FRRS1L MIA3 NOL6 CDCA8 RPA3 TUBA3C RBM5 LARP1 RPS6KA1 NCOA5 CCDC117 ZRANB2 NOLC1 ACTC1 ARL16 NUCB2 UBE2N MECP2 CAPZA2 PTK7 RACK1 TLN2 KIF21A HSP90AA1 DVL2 MAGED2 LYAR CPNE3 EMC4 BAG2 MESD ATP5F1B CTDSPL2 NAP1L1 DDT PGAM1 C16orf46 DEK PREP CALU MRPL15 RAE1 PHPT1 PEPD SET SMPDL3B PCMT1 BTF3 TBCB RNH1 RYR1 PEBP1 MYCBP VDAC3 TCOF1 TFAM CZIB GSPT1 MCL1 PEG10 LARP4 SRSF1 LRRK1 TCF7 PPP1R14B FAM117A BSN HSPA8 MTHFD1L UCHL1 PIN4 MAP4 LEMD2 ISCA2 PLCB3 SSRP1 PARK7 CIAO2B COL27A1 CTTN SHANK1 COL6A3 TACC3 TOP2A ACAT1 MAN2C1 CWF19L2 YWHAG POLR2H ALYREF IK TSR1 SF3B6 DUOX2 IPO4 ELOC ARFIP1 NUP93 NPTN PHF3 RBM19 LRRC47 ERP29 KIAA1671 OTUD4 RPL39 AP1B1 COMT LCMT1 BRD1 MORC1 ARHGEF4 UBFD1 CPSF3 FKBP10 TYMS DLAT MAP7D1 NHERF2 DIABLO PC PPA2 DOT1L PIR TTBK1 DNAJC8 SCP2 HINT1 CCAR1 DNAJC9 RPL18 CKAP4 ADCY1 MCM6 RHEB PFN2 CRTC2 QDPR CSTB SPCS3 SDC1 TUBG1 COL7A1 USP10 ARHGDIA SRM EIF4E PTGER4 ACP1 YWHAE PPA1 ATE1 PLCG1 LSM3 EHMT2 COL18A1 DNM1L DNTTIP2 AP3B1 GMPS COX4I1 ARID3B PPIL2 MAP2K6 AARSD1 EMG1 SUMF2 NCOR2 ATP1B3 CAMSAP3 MTHFD2 BASP1 MDH1 ACADM COL6A2 MDC1 SH3GL1 RPL14 NUP62 SPATA33 MAP1S UBE2E3 ACOT7 RPA1 SMARCC1 SAFB2 MSN LPP COPS2 KIF13B MRE11 POR TIGD6 P2RX5 MAGI1 SMC3 GLUD1 WBP11 EPB41 UBE2I MCM5 SPTBN2 RBM6 NDUFAB1 CCAR2 SLC25A37 VPS35 EFTUD2 CSRP2 RRAS2 RBM42 RPS20 NTPCR ENOPH1 HOOK1 ALDH6A1 MICAL1 PRKRA HSPA6 PSMA6 SALL4 SLC25A5 PYCARD ACSL3 SMARCD1 CLIC4 SERPINH1 PER1 ATP5F1A NCK1 NPM1 H1-5 SF3A2 CORO1B PIEZO1 RADX QRICH1 SMARCA1 CCS DNAJC3 NGDN CTSC MRPL50 DHX30 TESK1 TTLL12 YBX3 LASP1 H3-3B MRPS31 GPR162 RPS16 RPL27A HSPH1 INA DDAH1 GNAI2 SPRN IGF2R FUS STARD13 GNAS XAB2 ARIH1 ERO1A SUPT6H ZMYM2 RBM33 FASN USP14 AKR1A1 UPF1 SPMIP6 ZNF775 C19orf25 PRPF19 BAX CRTC1 HK1 TBC1D22B RTRAF NCAM2 FAM135B OGDH EHBP1L1 ELOA CTPS2 KHDRBS1 DENND4B ZMYM3 EIF2S3 BRWD3 SCFD1 NKTR ST13 ADSS2 ACIN1 RRS1 RPS8 PTPA UFC1 SAP130 RPS25 TNIK LAMB2 PABPC4 H1-2 HNRNPLL LRP1 DARS1 SQOR CRABP2 SRSF11 WDHD1 EXOSC6 PTCD1 NRDC RANBP3 GUCY2D MAP2K1 ATP5PO UBAP2 CLK3 SAR1A CCDC124 ASNS SPIN1 FKBP8 VTA1 LSM1 BCL10 ACADVL DNMT1 KRT2 ANXA4 SRSF6 SNRPE LTV1 PFDN4 SF3B1 ERGIC1 TARS1 RAB11A TUBB2A H1-3 COPB2 CCT2 YAP1 DPYSL5 CIT HSPA9 CCT3 TERF2 TMSB10 TMOD3 DYNLRB1 RPL23 UQCRFS1 POLR2B PSMB3 STRN3 FAU HSPA1A DDX47 DDB1 ATP6V0A1 RBFOX2 TRIR XRCC6 ZNF808 AASDHPPT PRCP GSR COL4A4 NCAPG ANXA6 GORASP2 DDX42 BSG RDX MSH2 SRCAP ARHGAP17 ATP6V1H ALDH9A1 COL5A2 TIMM44 MRPL37 COPS4 NUP54 SMTN DDX50 SPEG SNRPC FBL NUP37 DNM2 PYM1 NELFA NUDT21 C1orf35 GNAO1 CELSR3 SASH1 OGFOD2 RAB10 KPNA2 MGA MRPL4 KIFBP GLG1 AGPS RIF1 HDHD2 HMGCS1 FIS1 BCAS2 RTN4 PSMA3 TUBA4A DDX46 ZW10 DCPS SNRPB2 CHORDC1 HSPBP1 UBE2S SEC22B PCNX3 RALA DHX9 DNAH8 APEH SPCS2 PDLIM1 H1-4 NUMA1 ACTL6A CLTA MYG1 DHX38 PPP2CB EIF2AK2 HYDIN EFHD2 NME4 CACNG8 RAD21 FARSA ARID1A HMGB2 SNX2 MYBBP1A DONSON GAPDHS CBL PDLIM5 ZNF335 BMS1 EML4 LSM2 KCMF1 LMAN1 GRIN2D LGMN RAD50 IMMT WASF2 CSNK1D NDUFS3 FLNC RAP2B ALDH18A1 NLRP2 CAPG SSU72 NSFL1C PAFAH1B1 STK24 RECQL GATAD2A SEPTIN9 EMC2 CGN RBM8A CREB1 DERA RANBP2 RPL17 NUBP1 TBCA OXCT1 DDOST WIPF1 ABCB8 ANAPC4 DDAH2 NPEPPS CEP170B CDK5RAP3 ARRB1 REEP6 CXXC1 TBL3 ARF1 SMAD2 ZWINT PLPBP RBM4 GPT2 CDC5L MRPS18B NDUFV2 UQCRB PSMD9 HSD17B10 RFC1 PSMA5 CPLX1 NUP58 GRWD1 ZC3H15 UROD HSPA14 FREM2 AKAP12 TOP2B SNRPA PSAP ZC3H14 PFKM COX6C RCC2 PPT1 PRKAR2B RPS6 SLC29A1 RPL38 DDX6 EIF4G2 COTL1 PQBP1 COPS8 USP9X STOM PABPN1 PUM3 LEMD3 POLR1C RPS9 PTGES2 VPS26A GSKIP DTYMK PPHLN1 RPN2 CYP8B1 SCAF4 DPH2 LMNB2 GINS4 CIAPIN1 ENSA BLVRA SCAF8 SLC2A1 NEDD4 DCTN2 ZNF326 YWHAQ HBB NUP98 NLN GRHPR RPL35 YTHDF2 POLR2A SAMD1 ACSL5 PRX DOCK6 FHAD1 MYH9 TASOR GNPDA1 GNL3 ABCF1 CPS1 DBN1 TBC1D5 EIF5B RPL31 BCCIP PSMA4 GSTO1 CHRD MICALL1 CNBP ROCK2 SPAG7 PUS7 RFC5 TEX10 BRD3 PYCR2 DAG1 NIP7 TOB2 LMNA RPS3 UBAC2 HADHA LRRC59 ACLY ASCC1 ARHGEF7 PPID PSME1 PPIG ARMCX3 KHDRBS3 NOD2 ACTR2 RBPMS HEBP2 PA2G4 CRTAP VPS29 PTRH2 PEX19 KPNA6 UBE2T ALB VPS4A PHB2 PREPL RPS24 TP53BP1 DNAJA1 MINK1 UBQLN1 PNKP BZW1 ZYX RPL27 MUC16 VAT1 NDUFB9 AKAP8L ABI1 H2AJ PACSIN2 PSMD4 CAP1 TARDBP ETF1 RBMX GNA13 RNF40 MRPL43 PLXND1 FABP3 CSTF2 KCNH3 STMN1 NUDT1 HYOU1 MED4 CTNNA1 GPC4 NPM3 NFYC SRP54 SPAST SDF4 GAPDH UGDH RARS1 CHTOP SEC23B TPR AVEN PPIE VARS1 PHGDH SSR4 H2AZ2 RNPS1 PRPF3 ALDOA BANP RBM27 CACNA1S PRPF4 CALD1 KIF11 GTPBP4 PFKL COX6B1 UBE2R2 GRPEL2 COPG1 GTF3C1 RBM15 EP300 TUBA1A TPD52L2 DNAH14 DNAH17 PTK2 SPTBN4 SRP68 RAB21 ZMYM4 IQGAP1 GCLM S100A10 MYH11 TCERG1 RBL2 PGM2 SLC25A3 HSP90B1 DNAH6 DBNL VIM NFRKB GNL2 PPP2R2A PSIP1 XPO1 RPL5 CLPX DNMT3A NDUFB10 CIRBP CHD8 PRUNE1 NFYB WARS1 PDHA1 AIP HDHD5 GADD45GIP1 DR1 FAM120AOS RPS12 ZNF497 BICC1 ZGPAT PCDH7 SGTA COL9A1 SRSF5 SF3B2 ATP5MG ESS2 PNKD ATP1A3 SH3GLB1 EEF1G BLMH LYPLA2 HLA-C SEC63 PCNA XYLT1 PSMD6 RPL24 RPS27 RPL22 MOV10 RBM26 LIG3 CHD7 RPL15 RAB14 DNAJB6 USP39 SNAP23 SPTLC1 CRABP1 RAP1B TJP1 PHB1 DNAH3 NAV2 SOD1 TPM1 PPM1B LGALS1 GBF1 CDK2 MANEAL KRT13 ARHGDIB BDH1 SLC7A3 P3H1 FRYL POLD2 SNX3 CEP104 STAU1 GREB1 C12orf57 TRA2A RPL9 ABTB1 UMPS NIFK NCSTN PRPS1 ANXA2 NUCKS1 BRD4 TIAL1 FUBP3 SUPT5H CLASP2 SUCLG2 LSM14A KTN1 ESF1 ARMCX2 CARHSP1 TIMM50 DDX3X RYR3 GMFB PAWR SUGP2 NAPA MSH6 MTCL3 RPL23A RANGAP1 TWSG1 PTGR3 CARD14 QPCTL YBX1 NXF1 IPO7 GAS6 DPP3 BUB3 TPM2 AGO2 SFSWAP SF3A3 ABCE1 GOT1 SDF2 GCSH IGBP1 C11orf58 VPS25 LUC7L EMC1 AHSA1 NDUFA6 DRG1 PRRC1 MAP1A RANBP9 CLMN NUCB1 SETX DDX51 FAM124B NUP107 PGRMC1 VRK1 KIF13A MATR3 GPI ZNF579 TXNDC5 RPS3A PDZD2 PPAT RTL9 NUTF2 PLG CTTNBP2 SRI L1TD1 PFN1 MCM4 CASP3 CYB5R3 CTSA CRMP1 RAB2A LRPPRC PFDN6 SMS CSRP1 PPIL1 HBD SAFB ZCCHC17 ALDH16A1 MRPS9 NUCLEOLIN SRRM1 DYNC2H1 EPB41L2 CTBP2 TOMM70 GNB1 PAK1 SEC13 UGP2 RING1 MKI67 COPG2 ATRX HK2 HMGA1 IQSEC2 UTP14A SSBP1 RAVER1 ANXA1 POGZ PSMD3 NUP205 RO60 GTPBP1 H2BC13 TXNDC12 TOX4 BAG6 ADNP NVL APOE ARL8B RPL13 TAF4 HNRNPDL MACF1 RCOR1 MTHFD1 NDUFS8 CTPS1 CRYZ PSMD11 CAD CGNL1 EIF1 PDCD7 RPS4X RPS15A ERC1 PSME2 RTF1 DLD NEDD8 SCN10A ZC3H13 PKD1 RMI2 STRN EIF2S2 DNAH1 MAP1LC3B MORC2 RFC2 DYNC1H1 PRDX1 PALLD ACTN4 SCNN1D NCKIPSD CEP170 MFAP1 PSMC2 HADH TOE1 ATP5F1D CTR9 PTGES3 RPLP1 NELFE TXNL1 SHROOM2 TNPO1 SIRT1 CPNE1 LMTK3 UFL1 LYPLA1 UBA2 GTF2F2 FBXL17 LAMC1 RFC4 ABCD3 RRBP1 HTATSF1 AHNAK PMM2 VDAC1 TSLIG3B RPL32 LSM12 BYSL EPHB1 ECH1 JPH2 GOLGA2 HPRT1 COX7A2L BGN DPF2 ACTR1A CACNA1E LRRFIP1 BCAP31 ALDH4A1 HMOX1 ARCN1 EPRS1 SURF6 MLF2 EIF4H BAIAP2L1 OBSCN KIF5B LETM1 CTSB IFT88 PDIA3 PTBP1 XRN2 KRT8 GFAP RSRC2 SLTM SEC31A PDAP1 PPP1R3F LEO1 GOT2 STIP1 TAGLN DIS3 PRKCSH MTREX NASP COL12A1 GART GTF2F1 RPL6 PFAS YWHAB TEP1 SMDT1 RPL13A XRCC5 HACD3 MAPRE1 RAD23B DNHD1 FMN2 DSP VPS13C RBM10 ABLIM1 NUP88 AAAS SNRPB GRIK5 TMTC4 TOMM22 CORO1C GGH PSPC1 GIT1 C1orf50 CUTA DAD1 SUPT16H TPM4 ATP1A1 MDN1 CAPZB HOOK3 GLDC SUB1 SRSF3 STAT1 SH3BGRL CLIC1 DST DENR TSC2 MARCKSL1 CDH1 AK3 TIMM13 PDCD2L GDI1 SLC25A13 TFRC EIF5A C9 AHCYL1 MAST4 GFPT1 GGN NMD3 HSPB1 TSLIG3A DNAJB11 ALDH3A2 TMED10 BCAT1 BHMT ADCY6 CHD1L PSME3 SPTAN1 PBDC1 PAFAH1B3 RHOA EHD4 THOC2 PIAS1 CTBP1 CDH3 SLC9A5 KLC2 COL3A1 ARHGAP1 TMEM33 LDHA VAPB ACTR3 TMEM109 LRRC40 TRIM33 EIF4A2 PSMC6 RBM15B FXR2 HSD17B4 EIF4A3 CTCF SPTA1 VBP1 CFDP1 SRP14 PIH1D1 CNN3 HADHB KPNA4 EEF1A1 HSPD1 DHX16 OSTF1 ITGA6 GCN1 ATIC GRPEL1 DDX23 TUFM WDR12 SMARCC2 ITGB4 CSNK2A1 AQR KCNQ5 YTHDC1 FCHSD1 ECI1 PIEZO2 ERH PHACTR4 NFU1 UBTF PEA15 PSMC5 PRDX5 RBBP4 RNF20 LRP1B FAM3C FLII DDX21 STOML2 NUDC CHMP5 DFFA CHGA LONP1 TIMM8A CAVIN1 MYO1C SLX9 RPL10A UBE2L3 FBXO2 GNAI3 YLPM1 UBE2C PPP1CA DDX10 PSMC1 TPP2 RPS27A TMED9 TRMT10C CRACR2B LRFN1 WDR44 PHF6 PDXP FLG SAE1 RPS21 RPS18 MDH2 MT1X CANX LARS1 APOB PDHB LRP4 CNDP2 CAT MYH14 NUP210 AIFM1 DNAJC7 ZNF512B CRK NUDT4 FEN1 RBM34 IDH1 CDK9 BAHCC1 EVPL LUZP1 ATP5PD SF3B3 CAPN1 GPX1 PRSS3 DPPA4 ILF3 SP1 EEF1E1 PDXDC1 INPP5B INTS1 PSMB4 FKBP4 ANXA3 TOMM34 MCM3 MUC19 ACTN2 CACYBP PDLIM7 EBNA1BP2 NANS ANP32E DISC1 VDAC2 RPAP1 TXN SF3B4 HJV ALCAM ANK3 ACADSB DDX1 HDLBP PPP2R1A DYNC1LI1 SSR1 ASS1 RPS19 UFM1 ACTG1 DYNLL1 BANF1 NOP53 IRF2BP2 RGS7 GEMIN5 NFIB ACADS NEK1 PIK3R1 LRIF1 TALDO1 TRAP1 IMPDH2 TAT PARP1 FUBP1 ACSS2 FAT3 ITGA11 TGM1 PES1 TUBB ARMC6 DTD1 NDUFA12 WDR1 NARS1 PSMD7 MRPL49 RPS13 TPT1 SON CCT7 UTP4 SERBP1 CHCHD2 RPL22L1 HDAC2 KIF15 UQCRC1 PLD3 TCEA1 PRMT1 CUL4B EXOSC9 DDX5 CAPN2 LGALS3BP GFM1 STRAP HEXB RTN1 ANP32A ARPC2 G3BP2 FIZ1 KARS1 BPTF EEA1 CSE1L PAPSS1 LRBA TNXB UQCRH NOVA1 HABP4 CD247 CBR1 TPD52 CDCA5 UCHL3 SLC16A1 APBB3 TOR1AIP1 ITGB1 CAPZA1 PYCR1 TSN STRN4 VAPA DSCAML1 SND1 MPHOSPH10 MARCKS PPIL4 PTMS SMCHD1 GAA CNTRL QKI RRM2 ZFR DNAJA3 CTNND1 PSMD2 MON1B ANK2 CBX5 PDIA4 WDR90 ATP2A2 NCOR1 CKAP5 NUP35 RANBP1 MAP4K4 KAT7 SMC2 GLO1 RPS11 FLNB NMRAL1 FGD6 NDUFB7 INIP ANXA11 AP2A1 UBE2V1 KRAS XRCC1 ATP6V1A SENP3 SACM1L SHTN1 PRP4K SYAP1 PRDX6 PNN GNB2 C1QBP NCDN PCYT1B ARPC4 HSF1 MEFV CRKL CNOT3 MBD3 SUCLA2 RPS23 JPT1 RPL11 VTN SMAP1 SEPHS1 MAT2B TXLNG SMARCE1 GATD3 PCM1 SAP30BP GNS FXR1 ZFHX2 FAM241B RPL8 RPLP0 COPA SNAP29 PKM DAZAP1 FN1 REXO2 ATXN2L ACAT2 ENO2 CTNNB1 DNAJB1 CDC37 CALR PSMB2 IARS1 FNDC1 PRPF6 NUDT15 ENO1 MIF COL25A1 S100A6 ALDH1B1 YTHDF3 PDCD11 RBM39 SUGP1 PRMT5 DSG2 TXNRD1 MTCH1 ZFP28 PRDX4 MTA1 CELSR1 PRRC2A PCBP2 CAPNS1 DUT ARPC3 MYCBP2 NIPSNAP1 PUS1 RPS5 ANXA5 AHCY TAOK1 MCTS1 MTA2 CFL1 PRDX2 SRPK2 SAMD11 EEF1D POLD3 DAB2 PRPF38A ATAD3A UBQLN4 NHERF1 HMGB3 NUP155 LMNB1 MYDGF CPSF6 HSP90AB1 HIC1 LAMTOR1 ACTN1 TPX2 SELENOF LSM4 RUVBL2 IPO9 SRL SART3 KIF2A RCN2 TSEN54 SHROOM3 PAF1 NDUFA8 ENO3 VCL TDRKH RALY COX7A2 RCN3 RCOR2 TXLNA PDCD10 COPB1 SEC24C POU2F1 SLC12A3 PRDX3 STX5 CSNK2A2 RBM3 PTPN11 FKBP3 GSTP1 NEK9 NXN POP7 PLEKHA5 SPHK1 RPA2 GOLGB1 PTCD3 MTA3 TNPO2 TAX1BP3 SERPINB9 MC1R VAC14 DDX19A SMC4 BAG3 CNTNAP3 IMP3 MTAP TP53RK RPS15 ALDH7A1 PFDN5 GTF3C3 SFXN1 GFRA4 HMGB1 SEPTIN7 PPP1CC ELOB ACACB HSPA4L HARS1 ERLIN2 POLDIP3 PXN LAP3 RPS10 ARL3 ZMYND8 PPAN XPNPEP1 EDC4 GLI2 ADD1 DDX39A COQ9 NUP85 TRIP12 ACAA2 ASPH EXOSC2 PPP5C SH3PXD2B RIC8B THY1 G6PD ALDOB PODXL EWSR1 MCM7 DDI2 THUMPD1 RCC1 DNMT3B MYH10 SPTBN1 LIN28A SRRM2 SPTB ATP6V1G1 RSF1 PPIA RPS17 ETFB TNFRSF1B RAB1A RPL3 CACNA1A ALPL MRPL22 TLN1 CDK4 NIBAN2 FLRT1 COL1A1 ETFA KIF26A ADAR PKIG CNOT12 C1orf122 LAMP2 CDV3 EPHA8 NSUN2 MYL9 DPYSL2 DHX15 RAB22A SORD ARL1 ZNFX1 RBPMS2 COL2A1 ERCC8 CPD EPHX1 NACA CARM1 SNRPA1 PCNT TSPOAP1 SMC1A F11R RBBP7 GID8 RPL4 GRSF1 USP5 MRPS23 RPL7A OTUB1 ATF7IP EDF1 CBFB MAPK7 FIP1L1 TCP1 CEP350 SYNCRIP GOLGA4 ARID2 RRP1B RBM28 STX7 ZNF185 EHD1 BTAF1 SF1 DCHS1 ATG3 LSG1 PRPF8 PAFAH1B2 ANXA7 POLD1 SNRPD1 PPIH CCN2 CECR2 MRPL57 TOM1 MAP3K1 PGD RNASEH2A SCLY SAGE1 TNRC18 SUGT1 NES TUBA1C PPFIBP1 SRPRA PFKP PDIA6 DKC1 MYL6 HAT1 ABCF2 SETD6 EIF4G3 GTF3C4 GSN FH KIF4A DNAH10 NUDT5 GJA1 API5 PSMA7 PYGB C6orf136 GPD2 CHD4 MRPL13 EIF4G1 IDH2 CDS2 ANKRD17 RAB7A RTCB GPS1 METAP2 ZNF469 RUVBL1 PELP1 PRKAR1A CCDC86 MRTO4 ALDH2 RAB9A SCRIB ADPRS GET3 PPP1R10 LAMB1 SLC68A1 MRPL11 IGF2BP3 DAB2IP NOTCH4 NSD1 WTAP MRPL19 SLC2A14 NONO SNRPD3 FDPS PNO1 SAP18 CEBPZ GDI2 HSPA5 OXSR1 TMC8 BUD13 ZNF462 ECHS1 KMT2E PGM1 TKFC THRAP3 SRSF9 OPA1 NOSIP SLC25A6 RPL19 S100A11 PPP6R3 CSDE1 BTF3L4 CCT6A CTNND2 TRIM32 CD2AP UBE2V2 RPL12 DNAJA2 PSMA2 SAMM50 PTPRU LSS MSI1 DBI AARS1 SACS APRT PHLDB1 PIN1 ARG2 SF3B5 SSB AHNAK2 PDCD6IP SMARCA4 BOP1 M6PR QSER1 AATF HCFC1 SYNE2 APOO PLS3 CARS1 ASCC3 UCHL5 HOMER3 DDX18 EEF2 CHCHD3 PSAT1 UBAP2L SNX5 RBM25 KRT18 MAGI2 FDFT1 TMPO CAPRIN1 PTGER2 AP2B1 CNN2 NCAPH SEPTIN11 SREBF1 ACTB CBX3 CDC73 KRT1 BAZ1B IGF2BP1 SCAMP3 COL11A1 MFGE8
Column: pone.0085823.s009.xls-Sheet1-Unnamed_2
Caption: thus concentrated data analysis where co-identity of protein and probe set data was assured (**Table S6**)  Microarray probe set data of 2583 proteins as detected by iTRAQ analysis. (XLS)  Click here for additional data file

Genes (2213): ACADM ILF3 STARD13 CPSF3 RANBP2 PTGER4 HDHD5 BLVRB ANP32A ATP6V1E1 CLINT1 TLN1 NOL6 DDOST ATP6V0A1 ZMYND8 PRKDC SCOC PGRMC1 TIMM50 MRPL19 HSPA4L ATP5F1A FBL SUGP1 RPS25 DIABLO SH3KBP1 IDH2 CYB5R3 IRF2BP2 SCAF8 N4BP3 NGDN TASOR AARSD1 HLA-C MAP4 RPL11 NOTCH4 SUPT4H1 QRICH1 FLNA SFXN1 MRPL43 PELO DSP CACNG8 RPS17 C1orf198 RPL13A CD2AP PSMB3 CBX5 TUBG1 PRMT5 NXN CTSC TBCD PDCD11 KPNA2 EMC4 GTPBP1 ALDOA XRCC5 PRUNE1 KRT9 SAGE1 PUM3 NTPCR GRWD1 HSPG2 SYNE2 KRT18 ZNF462 PRP4K IMPDH2 SRRM1 MRPS9 SSU72 OTUD4 WDR44 IQGAP1 IDH3A RBM27 TXNDC5 GLG1 RBM28 LYPLA1 PPP2R1A NUP62 INPP5B SPTA1 SLC12A3 CDC73 ASPH ATP5F1D MCM2 TACC3 RANBP3 DCTN2 M6PR PSMC1 CDH3 PLG CHD8 CRK SPTBN2 DNPH1 PODXL LDHA YTHDF3 SHANK1 ATP5PO KIF26A SARS2 SLC25A37 NDUFV2 BAG3 EML4 SMDT1 HSPA6 SCAF4 NOD2 HSP90AB1 DNAH8 LTV1 LSM1 SEPTIN11 RALY CLIC1 PLEKHA5 CARD14 CCDC6 TOX4 BASP1 YTHDC1 RACK1 RPL23 APOO SALL2 PLXDC2 KIF5B MYL9 NCOA5 CDK2 CCDC88B RBL2 PGLS LSG1 RAB14 VPS35 CIAO2B NASP UCHL1 ARFIP1 PCYT1B TSEN54 HADHA MATR3 HSD17B4 LPP KRT2 L1TD1 RADX MAP1B CEBPZ SETD6 TNPO2 TMEM33 WTAP LSS SRRM2 CS UCHL3 PXN SPCS2 TRIM28 GPT2 SFSWAP TERF2 THOP1 SEPTIN9 TOM1 FSCN1 MECP2 PTK7 NIBAN2 LAMB2 ITGB1 LRRC47 LRRC59 ZWINT SRSF3 POP7 CCDC88A EEF1B2 VASP CHERP PYCR2 MRPS23 RPL6 EP300 EPB41 RPL14 BANP BCAS2 ADNP EFTUD2 GSPT1 VCP IGF2BP3 ZNF326 GRSF1 DRG1 RPS28 DDX21 GNAI3 MON1B ALYREF UBE2V1 ATP6V1B2 TRIM33 RPA1 RNF20 GGN SEC22B COPS2 RTCB COL18A1 TMED10 MRTO4 DDAH1 ZNFX1 HPF1 IQSEC2 PSME2 CGN QDPR RNASEH2A RPA2 PSMD2 CDCA5 SPEG EIF4A3 IGF2R DDX46 BANF1 C12orf57 PDXP MICAL1 PREP CTBP1 DCHS1 NSDHL SDF2 RPL32 NCDN PKM PPP5C RPL24 SNU13 SRP68 MRPS22 FLII UQCRFS1 GSTP1 TAF15 CETN3 RMI2 PPP4C UFM1 UBE2N YWHAE ACAT2 MAGI1 RPL10A RPL13 ESS2 QSER1 CDS2 CDV3 PPT1 WDHD1 FAM3C MTA1 SASH1 NDUFA8 GNAI2 TNFRSF1B C16orf46 SMPDL3B PYM1 HBD BLVRA IPO9 ERO1A TBC1D22B PRPSAP2 GTF3C3 FXR1 DPYSL2 MUC19 PSMD6 SREBF1 TUBA1A RPAP1 SCPEP1 TPT1 RBM33 EIF4G1 CENPF EHD2 ADSS2 PCBP1 ALCAM NUP88 FREM2 ADCY1 PEBP1 NDUFB9 MAPRE1 RCOR1 ANAPC4 SRPRA CAPN2 CKB NHERF2 MACROH2A1 LSM2 UGDH POLD2 SH3BGRL DDX19A BAZ1B MANEAL KIFBP VDAC2 KRT8 EPS15L1 AP2B1 CHD1L WDR77 CAPNS1 GLS TRIM32 FAM241B HUWE1 DISC1 RAB7A ALDH6A1 IGF2BP2 ISCA2 C1orf122 GOLGA3 NELFA HINT1 MAGI2 PTBP2 DDX39A HSD17B10 PSMD3 AATF PABPN1 RPS19 ARPC5L TXNDC9 PPIL2 RBM15B USP10 THOC7 FAU PFDN6 COL12A1 GORASP2 PPIG CALD1 HDGF NUP155 PPM1G PAF1 VCL ACAA2 TMPO DNAH10 AK2 DNMT1 PHIP CROCC AP1M1 ATE1 CEP290 IK TEP1 MRPL22 UBE2D2 TTLL12 LUC7L SNAP29 H3-3B FUBP3 MYEF2 PFKP GPD2 RFC2 ARPC2 MTA2 SMARCE1 NUP205 RPL18 SNRPD3 KIF11 ACADSB CTTN NOLC1 ACO2 HOOK1 ETFB PRPF8 UBA2 SPAG7 SF3B1 PLXND1 TDRKH CKAP4 CBS EIF4H UQCRC2 NMRAL1 TNIK PAWR RPN2 RARS1 WARS1 TNRC18 AP2A1 PSMC6 DSG2 PRPF3 SYNE1 PSMD13 RANBP9 VIM RCN1 MYBBP1A NUBP1 YWHAZ PPP1R8 PDHA1 ARMCX3 RPS27 UBFD1 ALB PTPRU AHNAK2 ZNF335 METAP2 TIMM8A RPL3 PIR RCOR2 SNX5 FUBP1 HMGN1 RSL1D1 RNF123 RPN1 ADD1 MRFAP1 LMNA COPS8 RBM25 PFDN2 PBDC1 ACTL6A SF3A3 MRPL11 SACS ALDH2 POLDIP3 POLD3 NUMA1 ANK3 ATP6V1C1 PPP2CB KHSRP SNRPD1 TOMM40 VDAC3 NFU1 STOML2 HMGA1 CTCF NEK1 TXN COL11A1 APOE MGA MTREX RFC4 HSPBP1 CAPZB TMEM109 SACK1H TNPO3 PDZD2 YWHAQ ERCC8 HK2 CPT2 LSM3 WDR1 TYMS DARS1 APEH RRM2 FDFT1 RPL31 SERBP1 NMD3 ATP5PD CDCA8 ELOC PPIH SNX3 TRIP6 NAT10 MCM3 OPA1 COMT ABCB8 PRPS1 SF1 PEA15 MARCKS WDR90 CHCHD3 RSF1 GDI2 CSNK2A1 EXOSC1 DYNC1LI1 FLNC SLC9A5 FBXO2 AMER2 TUBB6 EXOC3 GSTO1 TSSC4 GART NVL FGFR3 TRIP12 RPS27A FAM120AOS RBBP4 MYO1C CTPS2 HDHD2 ACTG1 RAB2A SNRPC CAPN1 PUM1 MRPL4 PRDX5 NAP1L1 ASF1A POLD1 MSH6 GID8 KTN1 MAP1LC3B GOLGA4 PSMC3 NUDT21 CNTNAP3 RSRC2 FIZ1 NUP37 NUP93 PRDX2 CNOT3 PDCD6IP DVL2 VARS1 NUCLEOLIN KIF2A PDAP1 PIK3R1 IDH1 GTF2F2 PTGER2 MED4 S100A6 GFRA4 MYH14 UTP4 CACNA1A VTA1 PSPC1 ARHGEF7 PDZD11 PSMA1 DEK NKTR LMTK3 TBCA STAT3 CCS DDX1 NQO2 RNPS1 KMT2A RRBP1 SCRT1 HMOX2 ARF4 VTN LONP1 TRIR CRTC1 BTAF1 ABI1 PAK2 PNKD ANXA7 SCRN1 NUTF2 CIT RPL36 BTF3L4 GNL3 SCLY NAP1L4 PLEKHG2 CSRP1 MAP1S CSNK2A2 TOMM70 ARCN1 YWHAG SPTAN1 RAB11A CTBP2 MTPN STRN3 EIF4B MDN1 MSH2 MCM5 SYAP1 ZNF593 UTP14A HEXB BGN COL23A1 COL3A1 PER1 NME4 ARPC3 TTN DAG1 DOT1L DNAJB6 LSM14A OBSCN NOC2L SLC25A5 SH3GL1 GTF2F1 POR OGFOD2 PARK7 DNTTIP2 ALDH1B1 TPP2 GNAO1 CSPG4 SF3B4 SPTLC1 MBNL1 COL6A3 H2BC13 COX4I1 COLEC12 DNAJC9 CRKL TMOD3 DONSON SET ZYX PSMA4 DYNC1H1 HMBS NUP107 CKAP5 CDC27 TALDO1 ACBD3 RPS5 LSM4 UQCRC1 SRL PEPD LRIF1 TXLNG DPPA4 RBM26 SYF2 LUZP1 TCP1 ELAC2 CUTA KIF13A CNTRL NCKIPSD GAPDHS MCL1 OGDH SERPINB9 SERPINH1 PDIA3 RING1 WBP11 TMC8 LRRK1 MAT2B PPP1R14B COXFA4 NDUFA6 GNB1 ARHGAP1 COL25A1 ACSL3 AGPS MTHFD1 AAAS SMARCA1 LCMT1 ZNF775 LAMB1 COX5A GET3 FASN WASF2 EDC4 MKI67 LTA4H EIF2AK2 RAB5C TXNRD1 DNAJB11 ERGIC1 PTGES2 RBBP7 EIF4E HSPA14 PRRC2A ETFA RTF1 AVEN PLCB3 HAT1 DCTN1 MVD TIGD6 PPP1CC PSMA5 COX7A2 NIPSNAP1 DDX42 DDX50 PDHB MFGE8 SOD1 SMARCC1 MRPL49 NSFL1C OXSR1 ADRM1 NFYB TGM1 QSOX2 GNL2 SGTA PTMS IPO4 LRP1 USP11 PRDX4 TNPO1 MSN DAD1 UBE2R2 PRSS3 LIG3 HMGB1 SSB ILF2 LRPAP1 PRPF6 BAG6 MT1X SRSF5 RBM8A KLC2 NDUFB7 NRDC APBB3 ARL3 MTA3 ATP6V1H KAT7 RPL19 MRPL39 GDI1 RBM5 RFC5 FRYL GPI RPL39 MDH1 NUCB1 DNMT3A JPH2 RPS18 ACACB LIMA1 ZW10 AHSA1 MYL6 PELP1 AP1B1 EHD1 ACTR2 PIH1D1 ACTN1 CDK9 ALDOC NPEPPS VBP1 COPB1 CPSF2 KIF5C PMM2 PRPF19 PUS1 THRAP3 COL4A4 PHB1 CLPX TJP1 PDLIM5 DAZAP1 H1-5 GGH EIF2S1 CTR9 POLR1C CNDP2 MTHFD2 PDCD4 GOLGA2 IMP3 DBN1 PIN4 PSAT1 FLG PC CBL ACAA1 INTS1 ALDH4A1 SHTN1 SNW1 EBNA1BP2 PSMA3 SHROOM3 ASNS SAFB RBMX RPS14 MRPL15 KIF2C DUT SNRPG AK3 CDC37 ACTN2 RPS20 CHMP5 CAPG PDLIM1 SEC63 CNBP SPMIP6 CBFB CLASP2 NIFK EMC1 RWDD4 SUCLA2 RBM19 MESD ADCY6 INIP GATD3 HOOK3 PRDX1 LAS1L PTGR3 CYP8B1 ZNF579 TBL3 PALLD NEK9 SSRP1 SOX2 TBCB RPL38 NFYC WNK1 TSC2 PPIA SMAP1 TRAFD1 VPS29 FAM124B PPP6R3 RPL5 NCOR2 PYGB SLC29A1 MORC2 PRDX3 RPS7 G3BP2 LMNB1 ECH1 TXLNA HNRNPDL ZNF808 CPNE1 CTNNA1 LYAR CCT8 AP3B1 GATAD2A POLR2A SLC25A13 C9 SNRPE MTCH1 PTBP1 CHRD BAX RPS6 TAOK1 NUDT4 ETF1 ACSS2 DNAH5 GTF3C1 YBX1 LYN MRPS18B ALPL CLIC4 CCT3 RPS24 AHCY LAMP2 SF3A1 CDK4 TPD52L2 PAFAH1B1 DNAJC3 ARID1A DDB1 RBM3 ANKRD24 FARSA ECI1 SCP2 TUBA3C DLAT DNAJC7 HSPH1 SPTBN4 CEP135 CALR FBXL17 BPTF PLPBP FN1 NCK1 CEP350 HTATSF1 SUPT5H PHACTR4 PSMD12 RPL9 RYR1 P2RX5 TAGLN2 BMS1 NIT2 TOB2 PIEZO1 RTN1 TESK1 ATIC SMCHD1 MRPL13 DDX10 POLR1D PACSIN2 GTF2A1 TKT EPPK1 EXOSC2 YWHAH COPS3 ZGPAT SDHB DNM1L CBX3 FKBP8 RIC8B CAPZA1 SLC2A14 CACYBP BAHCC1 EXOSC6 SHMT2 SMARCA5 CCDC124 CAPZA2 FKBP10 RNF40 MIA3 PSMD9 VPS25 PRRC1 ERP29 EIF4A2 MAN2B1 RPL30 FCHSD1 EDF1 PAFAH1B3 AKR1A1 GCSH RRAS2 KIF22 PHB2 RBM39 VAC14 CLNS1A VAPB PKD1 H2AJ SSR3 MAGED2 NOSIP PIAS1 GNPDA1 COPZ1 SPTBN1 APMAP ERC1 TOP2A API5 DNAH3 CSRP2 DNAJA1 SF3B3 TPM2 ASS1 COPG1 TCEA1 SON CRMP1 ATP6V1G1 LRP1B USP9X SMC2 PNKP MOV10 SART1 ENO3 NLN STX18 GLOD4 GRIK5 FABP3 POU2F1 SMTN RPL22 RCN2 DBNL ATF7IP AKAP12 CAP1 NUCB2 CHD7 UBAP2 PPP2R2A CHD4 LAMTOR1 RRP1B ATP5MG PPP1R10 PABPC1 CTDSPL2 CAMSAP3 DHX9 KPNA6 TWSG1 PPP1R9A NOP53 ACOT7 RTRAF UBE2T H1-3 BAIAP2 TPX2 NUP35 TP53BP1 ERH MYCBP LMNB2 RUVBL2 SEC31A U2AF2 DKC1 LETM1 CNOT12 TBC1D5 RBPMS ANAPC13 NUDT15 ARHGDIB ARL2 RCN3 PFDN4 SH3GLB1 SRP14 OXCT1 COL22A1 FKBP4 SAMM50 EEF1G DNAH17 DSCAML1 CCAR2 CLTC EPRS1 KIAA1671 FMN2 PDCD2L SMARCA4 SMU1 RYR3 MTAP ILK UBTF DHX16 EIF5 BCLAF1 PCBP2 UFD1 SUMF2 SPATA33 CFL1 SNX2 STK24 MYH11 ZC3H14 GRHPR TUBB4B MIF EEF1D TRMT10C NUP85 CAVIN1 ANXA6 ZMYM2 COL1A1 PRPF40B CTSD FXR2 STOM CELSR1 NSD1 MRPS31 MAPK7 BDH1 FNDC1 COA7 ZNF185 CECR2 F11R MBD3 MDH2 ARIH1 PGM1 ATRX LRP4 UMPS RBM4 CRABP2 DNAH6 EIF2S3 ZNF469 PRKCSH ZFP28 SIRT1 FKBP3 PREPL XRCC6 ASCC3 RBM15 LUC7L2 HNRNPLL ANXA5 COTL1 FAT3 TTBK1 HMGCS1 CARM1 NUP54 AARS1 POLR2H SUPT6H KNSTRN ATG3 CDC5L LAMP1 MYCBP2 BSG STX5 PFN2 RALA PHF3 ERLIN2 NDUFS3 ARMC6 C6orf136 GMFB DPYSL3 ZC3H13 LRRFIP1 GFPT1 ABTB1 ARPC4 ANKRD31 NACA ATP1A1 ANXA11 P3H1 EPHA8 CORO1C DTD1 PSMA2 RO60 GOT1 SLC16A1 SF3A2 GBF1 TSNAX KMT2E LRP6 DNAH14 RPL23A VPS26A PNO1 PSMA6 YTHDF2 FLOT1 INA ACTB UBE2I RANBP1 GNAS PSMA7 GPC4 TFRC GNA13 NUDT1 NPTN TSN RAD50 GMPS PPAN TFAM GRIN2D PAPSS1 TXNL1 NPM3 CTPS1 NCAPD2 NES PPHLN1 USP39 FARSB FMR1 UBAP2L HIC1 H1-10 MAD1L1 MARCKSL1 PTPN11 GOT2 NUP98 RUVBL1 ABCF2 C10orf71 EEF1E1 ADSL PCM1 ADAR MCTS1 MFAP1 NUP43 SCFD1 LRRC8D PARP1 SNRPB2 HBB BHMT PFKL BCL7C DPH2 TM9SF1 KRT13 P4HA1 HDAC2 RCC1 SRP72 CCDC117 RPS2 STX7 KPNA4 ELOB NAV2 ROCK2 THY1 RBM34 CSNK1D RPLP1 RPS15 CARS1 PAICS C19orf25 PCNA CHCHD2 RPL22L1 SEC13 ZNF638 HYOU1 ZFHX2 ARL1 EPHB1 TCERG1 PDIA6 SELENOF PKIG EIF5B RECQL ACLY XRN2 BICC1 RPL17 XPO1 PEX19 GREB1 TXNDC12 ENSA CRACR2B NARS1 TPM3 SND1 PFKM SMS EIF4G2 RCC2 SPC24 DBI DNAJA3 EPHX1 ATP2A2 HSP90AA1 DNMT3B HSPA9 MCM7 TARDBP PPM1B IWS1 MSI1 H1-2 ENY2 BRD3 MAP7D1 REXO2 PPP4R2 PRPF38A MLF2 PYCR1 DAB2IP SAMD11 PSMD4 TWF2 SERF2 SSR1 GCN1 ZNF219 FLNB SNRPB LAP3 QPCTL RNF25 PCDH7 MRPL37 PPID NUDT5 GSR XYLT1 STRN4 TUBA1C TARS1 PSMD11 GJA1 CCT7 SRSF6 OTUB1 DENR RIF1 RPS11 CPSF1 PDCD5 HDLBP CANX PPFIBP1 FTH1 CLU TAT RPS9 AASDHPPT LAMC1 KIF21A MACF1 PTGES3 ACIN1 DTYMK C1orf35 PHLDB1 DNAJB1 ACP1 GPS1 RPL12 RPL27A EWSR1 GFM1 CEP170 CPNE3 H2AZ2 PGAM1 RANGAP1 BCAP31 YARS2 ZNF512B DNAH1 SLX9 RAP1B HSPB1 SLC25A6 RPL10 PCNX3 DDX47 EVPL PFN1 GNB2 RPS21 SEC23B RPS8 FEN1 PTPA DPP9 TUBB2A CLMN LBR APC2 DPF2 GEMIN5 BRD4 GANAB TUBB MAN2C1 PPIE PRKAR1A DOCK6 PNN RAE1 BUD13 MORC1 KRT10 KARS1 BCAT1 APOB BZW1 HYDIN ESF1 FIS1 LIG1 CAPRIN1 DNM2 KPNB1 AHNAK UBE2E3 KIF13B PSMB2 SPTB CD44 U2AF1 HPRT1 TMTC4 LASP1 HSPA1A SALL4 BTF3 SF3B5 COL2A1 EHMT2 AHCYL1 HINT2 FRRS1L ANXA4 WIPF1 RPL28 RPS12 GLI2 CBR1 DYNLRB1 MAP2K1 WDR12 OTUD7A CPLX1 SEPTIN10 TOP1 GADD45GIP1 BLTP1 PCNP EEA1 NDUFAB1 NCAPH TRA2A TAX1BP3 WDR3 ARF1 SLC7A3 SMC3 GIT1 FGD6 SPRN PSME3 SORD RAB9A UBE2C DHX38 UCHL5 RPS4X PSAP CBX1 ACADS PHGDH HSPA8 COQ9 MYDGF UQCRH TMED9 NAPA KRT19 UBQLN4 CSDE1 GAA PRCP ENO2 ATP1A3 KIF4A CTSA NONO SLTM LYPLA2 YLPM1 NXF1 COPG2 NUCKS1 PCMT1 SACM1L TJP2 ZMYM4 PSMD1 PPP1R12A RAVER1 BCR GTPBP4 EHD4 SF3B2 SF3B6 DDX27 BYSL SRSF1 ENAH PSMC2 IDH3B GINS4 TRAP1 TP53RK TEX10 SAP30BP MTCH2 PGK1 RBM10 ANXA3 TAGLN SMARCB1 UBE2L3 SNRPF MPHOSPH10 EIF4A1 HADH MC1R KRT1 CORO1B COL9A1 POLR2B SPHK1 EEF2 DDX5 TOE1 VAT1 TCOF1 SUPT16H RHEB MCM4 TSR1 ACTC1 PDXDC1 PGM2 ANP32B TPR LEMD2 DFFA DMAP1 LARS1 CACNA1E LRFN1 FAM135B XPNPEP1 MAT2A RNH1 P4HB CCT2 CTTNBP2 CTSB RTN4 ATP5F1B MRPL57 PPAT CSE1L UGP2 NDUFB4 CYB5A MCM6 C1QBP SAMD1 TUBA4A ALDH3A2 GPX1 TOP2B TIAL1 NCSTN DUOX2 NUP58 TIMM44 ANP32E ELAVL1 UBAC2 FHAD1 REEP6 DDX3X TOMM22 BSN LSM14B ATP5PF LMAN1 CNN3 SUCLG2 MEFV CTNNB1 RPS16 CLTA NLRP2 PSMB4 RPL4 SAP130 ACTN4 SRI PRPF40A DDI2 SEPHS1 ABLIM1 VRK1 CNN2 GCLM ATXN2L ACADVL BUB3 POLR2C VDAC1 ZCCHC17 PHPT1 CRABP1 RFC1 ABCD3 RDX RPL15 TOMM34 PA2G4 CCN2 ATP13A1 KHDRBS3 ENO1 S100A11 POGZ GLUD1 PPP1R3F UBQLN3 IPO7 ST13 VPS4A SCN10A PIN1 CXXC1 ARHGDIA NPM1 RAD23B TLN2 CD247 HARS1 UQCRB TSPOAP1 PTCD1 SRSF11 USP14 DDX6 BCL10 SLC25A3 NSUN2 PDLIM7 SH3PXD2B ITGB4 GFAP SLC2A6 RTCA HSF1 ARG2 QKI RAB10 ZNF207 RAB1A ALDH7A1 MRPL50 IGBP1 ARRB1 COX7A2L ENOPH1 TSLIG3B KHDRBS1 DPYSL5 SDHA CCDC86 PCK2 RPS6KA1 ARID3B IARS1 PABPC4 NOVA1 LGALS1 NEDD8 MAST4 COPA MTCL3 HMGB2 TRIOBP PPIL4 APEX1 RPL7A RPLP2 SQOR PPA2 SMARCC2 DYNLL1 COX6B1 SUB1 PQBP1 ZRANB2 SSBP1 HEBP2 FAM117A G3BP1 FLRT1 ZC3H15 MINK1 GUCY2D PRKAR2B RTL9 DNAJC8 MRPL12 SCNN1D PAK1 CALU EXOSC9 RPL35 THUMPD1 CAD XAB2 CEP170B AFDN SLIRP DDX23 PRMT1 CASP3 ADPRS OAT SRPK2 COPS4 RRM1 GOLGB1 AIP RRS1 NUP210 TOR1AIP1 PIEZO2 ARHGAP17 ABCF1 SUGP2 BOP1 TSLIG3A KRAS PGRMC2 SRP9 SART3 SURF6 RAB21 CUL4B NDC1 PTRH2 CGGBP1 CAMK2D DNHD1 CDH1 IGF2BP1 EIF1 HJV NUDC EPB41L2 ITGA6 NEDD4 STAU1 STMN1 CFDP1 OSTF1 PGD MAP2K6 NHERF1 HADHB TNS1 HSP90B1 ITGA11 CCT5 YARS1 RBM42 PEG10 GRB2 PDIA4 TUFM ATAD3A NANS SRSF2 NCOR1 BLMH MUC16 ABCE1 CRTAP CGNL1 PSMB1 LARP1 NFIB LRPPRC NCAPG HSPA4 STAT1 RPA3 C11orf58 GPATCH4 GTF3C4 TCF7 GRPEL1 ECHS1 PTCD3 SDF4 ARL16 SAE1 TKFC CAT NDUFA12 ATXN2 NELFE PLCG1 CARHSP1 ACSL5 SUGT1 PUS7 SCRIB RHOA AIFM1 LARP4 EHBP1L1 ANXA1 EIF4G3 YWHAB RPS23 DIS3 FAHD2A NIP7 MICALL1 SEPTIN7 EIF2S2 SNAP23 ARL8B UBL7 CZIB CHMP4B GRPEL2 XRCC1 CEP104 HSPE1 S100A13 CELSR3 PSMD7 TPD52 EEF1A1 STUB1 DCPS CLK3 UFC1 PFAS ZMYM3 PRDX6 CTNND2 SLC2A1 SETX HMOX1 ZNF497 SPAST SMAD2 CTNND1 HSD17B12 WAPL PSME1 MAP3K1 UBE2V2 COL27A1 SAR1A DST HABP4 TNXB LIN28A GTF2E1 RPS3A KLHL21 DR1 ARHGAP23 NUP50 DDX18 GAS6 NCAM2 FIP1L1 DHX15 GLO1 DLG3 MRE11 SHROOM2 STRAP SFPQ LSM12 DPP3 RAB22A AGO2 ATP1B3 PDCD10 HCFC1 PYCARD ATP6V1A HSPD1 DYNC1LI2 UFL1 BCCIP SLC68A1 DDAH2 DOHH USP7 HMGB3 ALDH18A1 RBFOX2 TPM4 TIMM13 PPA1 RPS13 ALDH16A1 CIAPIN1 MYH10 PES1 LEO1 MDC1 RIDA G6PD SRSF9 HACD3 ELOA THOC2 WDR5 RPS15A SLC43A3 SOD2 DNAJA2 TMSB10 YAP1 LGALS3BP STIP1 RPL27 KCNH3 SNRPD2 SMC1A ACAT1 BRD1 PPIL1 ACTR3 KCNQ5 COPB2 DDX17 SNRPA GSKIP COL7A1 RAD21 DENND4B NDUFS1 TAF4 PRX EMG1 GAPDH CHTOP DAB2 IFT88 PLS3 CAND1 SAP18 HSPA5 BRWD3 EFHD2 MAP4K4 COASY PSIP1 PFDN5 SAFB2 FTSJ3 MAP1A AQR CHORDC1 ASCC1 APRT CSTF2 CPS1 PIGS COX6C LRRC40 RAP2B BAG2 SYNCRIP SMC4 CPSF6 UBE2S SDC1 SNRPA1 UROD DDT SRP54 DYNC2H1 SPCS3 LRBA LGMN UBQLN1 S100A10 SRM FUS SMARCD1 PHF6 C1orf50 HK1 PSMD14 AKAP8L MTHFD1L RBM6 ANK2 CHGA SCAMP3 ARID2 GSN ABI2 EIF5A VAPA CIRBP GPR162 BAIAP2L1 CPD HSBP1 PDCD7 YBX3 AOAH PLD3 SENP3 CRYZ DERA GIPC1 RBM14 ANXA2 CWF19L2 PAFAH1B2 METAP1 FDPS NDUFS8 BID SEC24C DDX54 DHX30 NME1 EMC2 ALDOB SP1 CCAR1 GNS HOMER3 ACTR1A CREB1 SPIN1 KCMF1 STRN RPS10 H1-4 FKBP1A MYG1 PRPF4 SRCAP PCNT CRTC2 SPTBN5 NFATC2IP PRKRA GTF2I PPP1CA SRSF7 CACNA1S PPIB RBPMS2 PSMC5 ZFR UBE2O FH CSTB VPS13C RPL8 LDHB ALDH9A1 TPM1 DDX51 KIF15 NFRKB RPS3 ANKRD17 MYH9 JPT1 RGS7 CDK5RAP3 TG COL5A2 IMMT PTK2 ARHGEF4 USP5 GLDC LEMD3 DLD ARMCX2 RPLP0 SSR4 CCT6A UPF1 NDUFB10 COL6A2
Column: pone.0085823.s009.xls-Sheet1-Unnamed_39

Paper: PMC3895013 (part 2 of 2)
